Paper: PMC12894661
Gene lists read by software from the paper's tables and supplementary files (Rummagene). Names were converted to human gene symbols, whatever the organism studied; row order is not kept.

Column: 43856_2025_1371_MOESM1_ESM.pdf-2-ABL1
Genes (49): BRAF, AURKA, ASXL2, CBFB, CD276, CCND1, AXL, ATRX, CD274, B2M, CARD11, AKT1, BCL6, BCL2L11, ALOX12B, BRIP1, ARID1B, BCL2, AXIN2, CASP8, ATR, ATM, BBC3, CCND2, BRD4, AKT2, BRCA2, ARAF, ARID2, BCL2L1, BMPR1A, BCOR, AURKB, BARD1, ASXL1, CBL, AXIN1, APC, CCND3, AR, AKT3, ALK, ARID1A, BLM, BTK, BAP1, BRCA1, ARID5B, CCNE1

Column: 43856_2025_1371_MOESM1_ESM.pdf-2-CD79B
Genes (49): EGFL7, CTCF, CSF1R, CHEK1, CDKN1A, CDKN2C, CTLA4, ERCC2, EPHB1, DICER1, CDKN2B, ERCC5, ERCC3, ERCC4, DIS3, EIF1AX, EGFR, DCUN1D1, CRKL, EED, CDK4, DNMT1, CREBBP, CRLF2, DAXX, CTNNB1, CDC73, DNMT3A, CDK8, E2F3, EPHA3, CDH1, EPCAM, DNMT3B, EP300, CHEK2, CDK12, DOT1L, CDKN2A, ERG, ERBB4, EPHA5, ERBB3, CDK6, CDKN1B, CIC, DDR2, CUL3, ERBB2

Column: 43856_2025_1371_MOESM1_ESM.pdf-2-ESR1
Genes (49): EZH2, GREM1, IFNGR1, FLT4, GNA11, FUBP1, FRS2, FANCA, FGF4, GATA3, ICOSLG, FLT1, FGFR3, FGF19, AMER1, FANCM, FLCN, GNAQ, FANCL, GATA1, FLT3, H3-5, FGFR1, TENT5C, FGFR2, FH, GNAS, ETV1, FGFR4, FOXL2, GRIN2A, GATA2, FANCC, IDH2, ABRAXAS1, HNF1A, H1-2, H3C2, GSK3B, ETV6, FAT1, FOXP1, FBXW7, HRAS, H2BC5, HGF, FGF3, FOXA1, IDH1

Column: 43856_2025_1371_MOESM1_ESM.pdf-2-IGF1
Genes (49): MAX, MEN1, INPP4B, KDM6A, KIT, KDM5A, MLH1, MAD2L2, KEAP1, MET, INSR, IRS1, KRAS, IRAK4, MALT1, MITF, MAP3K13, IGF2, LATS1, MAP2K1, MEF2B, JAK1, LATS2, IRF4, INPP4A, IL7R, MAPK1, KDR, IKZF1, JAK2, KMT2A, MCL1, KDM5C, MAP3K1, MAP2K2, LMO1, IGF1R, MAP2K4, MDM2, MDM4, IRS2, KMT2D, MED12, IL10, KLF4, JUN, IKBKE, JAK3, MDC1

Column: 43856_2025_1371_MOESM1_ESM.pdf-2-KMT2C
Genes (49): PDGFRB, PIK3CD, NF2, NFE2L2, NKX2-1, MYC, PIK3R3, MRE11, NPM1, NCOR1, PIK3CG, MPL, PIK3R1, MSH6, PARP1, NTRK2, NOTCH2, PIK3C2G, MYOD1, PDCD1, PAX5, PIK3R2, PIK3CA, PHOX2B, NBN, MYCL, MYD88, MSH2, NTRK3, NRAS, PDPK1, PAK1, NTRK1, PRKN, NOTCH4, NKX3-1, NSD1, NOTCH3, MYCN, NOTCH1, NF1, MUTYH, MTOR, PBRM1, PIK3C3, PAK5, PALB2, PIK3CB, PDGFRA

Column: 43856_2025_1371_MOESM1_ESM.pdf-2-PIM1
Genes (49): SDHA, SDHB, REL, RPTOR, POLE, PMAIP1, PPP2R2A, PMS2, RAD51C, RECQL4, SDHAF2, RAD52, RHOA, PTEN, RAF1, RB1, ROS1, RICTOR, RAD50, PMS1, PLK2, PTPRD, RNF43, RUNX1, RAC1, SDHC, PTPRT, PNRC1, POLD1, RAD51D, COP1, PRKAR1A, PTCH1, RHEB, RBM10, RPS6KA4, RIT1, RASA1, RAD51B, PPP2R1A, PRDM1, RARA, RAD51, PTPRS, RET, RPS6KB2, RAD54L, RYBP, PTPN11

Column: 43856_2025_1371_MOESM1_ESM.pdf-2-SDHD
Genes (49): TGFBR2, TMPRSS2, SOX2, TSC1, YAP1, SPOP, TNFRSF14, SHQ1, TP53, U2AF1, SMARCA4, TERT, STK40, SMARCB1, TNFAIP3, TMEM127, TGFBR1, YES1, TRAF7, SOX9, SOX17, TET2, SMARCD1, SMAD2, SH2D1A, TP63, STAG2, TOP1, TSC2, STK11, VTCN1, SMAD4, TSHR, SOCS1, TBX3, SYK, SRC, SMAD3, VHL, SUFU, SETD2, SMO, XPO1, WT1, TET1, XIAP, SPEN, SUZ12, SF3B1
